Paper: PMC4385694
Source: Rummagene, which extracts columns of genes from supplementary tables. Genes are given as human symbols even where the study used another organism, and not in the table's order.

Column: MI2015-539627.nxml--Abbreviation
Caption: them to subjects with a high BMI (>38; n = 16). As seen in **Table 5**  Comparison of transcriptional changes in high and low BMI subjectsfold Δa,cACTBALOX5ALOX12ANXA1ANXA3ANXA5B2MCASP1GAPDHICAM1IL1R2IL2RGITGAMITGB2MAPK1MAPK3MAPK14PDE4BPTGS2TNFRSF1ATNFRSF1B
Genes (21): ACTB, ALOX12, ALOX5, ANXA1, ANXA3, ANXA5, B2M, CASP1, GAPDH, ICAM1, IL1R2, IL2RG, ITGAM, ITGB2, MAPK1, MAPK14, MAPK3, PDE4B, PTGS2, TNFRSF1A, TNFRSF1B
